Paper: PMC8144966
Source: Rummagene, which extracts columns of genes from supplementary tables. Genes are given as human symbols even where the study used another organism, and not in the table's order.

Column: jpm-11-00349.nxml--Gene
Caption: to that of the average CT for the ACTB gene. Primers are given in **Table 1**  List of PrimersRUNX2ALPLOCNPTHPTH1RACTB
Genes (6): ACTB, ALPL, BGLAP, PTH, PTH1R, RUNX2
